Paper: PMC10124026
Gene lists read by software from the paper's tables and supplementary files (Rummagene). Names were converted to human gene symbols, whatever the organism studied; row order is not kept.

Column: 12967_2023_4137_MOESM1_ESM.docx-0-Gene_Name
Caption: determine whether the gut microbiota is associated with the anti-AD effects of ICA in APP/PS**1**  Additional file 1: Figure S1. Alpha diversity of each group. Figure S2. Fecal metabolomics supplement results. Figure S3. Serum metabolomics supplement results. Figure S4. Molecular docking: The pink molecule is icariin, and the blue structure is the binding site between icariin and protein macromolecules. Table S1. The information of the 115 intersecting target genes. Table S2. The information of KEGG pathway related target genes (Top 20)
Genes (58): HSP90AA1, NQO2, ALDH2, XDH, BCL2L1, ITGAV, ACHE, ITGB3, VCP, ADORA1, TNNC1, CA2, TP53, BAD, CA4, IKBKB, PRKCG, IL2, PRKCH, PLG, F7, GRK2, CA12, TNNT2, ADRA2A, PTPN1, RPS6KA3, TOP1, CYP19A1, ALOX5, KCNA3, SERPINE1, KCNH2, NOS2, CCR1, AKT1, TNF, AKR1B1, TDP1, BCHE, F2, PRKCZ, GRK1, ABCC1, TNNI3, PRKACA, PDE5A, NOX4, BCL2, F10, KDM1A, TERT, PRKCD, ABCB1, PRKCB, PTGS2, LCK, PRKCA

Column: 12967_2023_4137_MOESM1_ESM.docx-0-Gene_Name_1
Genes (57): NR1I2, MMP2, CTSF, LGALS3, CYP1A1, CYP2C9, MMP7, ABO, PPARG, BST1, THRA, HSPA8, BACE1, CYP1A2, HSD11B1, MTHFD1, GP1BA, PARP1, DRD2, TPH1, CDK2, SLC5A2, NFKB1, S100A9, TGFB2, MDM2, APP, PDE4D, SOD2, EGFR, SORD, REN, FECH, GSK3B, SLC5A1, BMP7, SYK, SIGMAR1, MET, JAK3, RAB11A, SERPINA1, ZAP70, MMP9, HEXB, PPARA, CCL5, OPRM1, GALK1, MMP12, ADORA2A, SHBG, ABCG2, AHCY, PYGL, RELA, FDPS
